Gene lists read by software from the paper's tables and supplementary files (Rummagene). Names were converted to human gene symbols, whatever the organism studied; row order is not kept.

Genes (20): NLRP7 NLRC5 NLRP9 NLRP2 NLRP12 NLRC4 NLRP14 NLRP13 NOD2 IL18 NLRP5 NLRP4 NLRP3 NLRC3 CIITA NLRP11 NLRP10 NLRP6 NLRP8 IL37
Column: 13071_2021_Article_4666.nxml--Family
Caption: Taq (Takara Bio, Shiga, Japan) in reactions containing 33.75 μl distilled water, 5 μl **1**  Members of the NLR family, inflammasome components and caspase-cleaved interleukins and primers used to investigate their expressions by RT-PCR and qRT-PCRNOD1CARD15NOD3, CLR16.2IPAF, CARD12NOD27, CLR16.1NLRP1NALP2NALP3, CIAS1NALP4NALP5NALP6NALP7NALP8NALP9NALP10NALP11NALP12NALP13NALP14NAIP1CIITANLRX1Caspase 1ICH-3ALPS2BPYCARDIL-1βIL1F4IL1F11IL-1F7HPRT-1

Genes (23): IL18 NLRP5 CIITA NOD2 NLRP13 NLRP8 NLRP14 NLRP12 NLRP2 NLRP11 CASP8 NLRP4 IL33 IL37 PYCARD NLRP9 CASP5 NLRP7 NLRX1 NOD1 NLRP10 NLRP6 NLRP1
Column: 13071_2021_Article_4666.nxml--Name

Paper: PMC7953608
